Source: Rummagene, which extracts columns of genes from supplementary tables. Genes are given as human symbols even where the study used another organism, and not in the table's order.

Genes (9): F8 F7 ATP5PF F9 F2 F11 F5 F10 F3
Column: v1.xml-Table_1-Compound; v1.xml-Table_2-Compound_code; v1.xml-Table_3-Compound; v2.xml-Table_1-Compound; v2.xml-Table_2-Compound_code; and 1 more

Paper: PMC13598505
